Source: Rummagene, which extracts columns of genes from supplementary tables. Genes are given as human symbols even where the study used another organism, and not in the table's order.

Genes (233): A2M ABHD17C ACAT2 ADARB1 ADRB2 ALDH3B1 ALKBH5 ANKRD1 ANKS1A APOBEC3G APOD ARHGEF3 ARHGEF6 ARID5B ART3 ATP13A1 ATP6V0B ATPAF1 BACE2 BCHE BIRC3 BRIX1 BSCL2 BTBD2 BTBD3 C1R C1RL CACNB3 CADM4 CARD10 CCL5 CCN1 CD55 CD59 CD68 CD99L2 CDC25A CDC42EP5 CDH19 CDKN1A CEBPD CEMIP CHM CHN1 COASY COL8A1 CORO1B CPA4 CPXM2 CTSC CTSZ CUEDC1 CYBRD1 DHRS1 DLX1 DNAJB6 DNASE1L1 EBF3 EIF5 EML3 ENPP2 ERBB3 ERO1B ESYT2 EVI5L EXTL1 FABP7 FAM120B FAM20A FAM20C FAM234A FAM3C FLNB FLOT2 FNBP1 FST FUCA1 GABARAP GADD45A GAS7 GBP2 GMPR2 GNG7 GPNMB GPR162 GPR37 H2AC18 H2BC12 H2BC21 H2BC5 HAPLN1 HBEGF HDHD2 HLA-DMA HLA-DMB HLA-DOA HLA-DPB1 HLA-DQA1 HMGCS1 HPCAL1 HTRA1 IFFO2 IFIT1 IFIT2 IFITM1 IFRD1 IFT38 IGFBP3 IGFBP5 IGSF3 IKBIP IL11RA IL15 IRF9 ISG15 JUND KAT2B KIRREL1 KLF2 KLF9 LAMA4 LAPTM5 LMBR1 LMNA LOXL3 LYPD1 MATN2 MC1R MGP MIA MRPS5 MSMO1 MTF2 MVP MXD4 NCALD NCOA7 NDRG1 NEUROG2 NFIC NGRN NIPAL3 NPTX1 NR4A2 NRBP2 OASL OLFML2A ORC6 PAWR PCOLCE PLAAT4 PLAT PLAUR PLSCR4 POU3F2 PREP PRICKLE2 PRKAG2 PRKD1 PRSS33 PTGES PTGS2 PTPN11 QPRT RAC1 RCAN1 RDH10 REEP6 RGL1 RHBDF1 RHOB RNF150 ROPN1 ROPN1B RPL14 S100A4 SCRG1 SDC2 SEMA3B SERPINA3 SGK1 SHC1 SHMT1 SIDT2 SKP2 SLC35F1 SLIT2 SLITRK5 SMAGP SNAI2 SOCS2 SOX10 SPARC SPP1 SQLE ST6GAL1 ST6GALNAC2 ST8SIA5 STARD13 SUMF2 SYNM TBX2 TCF12 TCN1 TENT5A TESK2 TF TFPI THBS3 TIMM8A TM4SF18 TM9SF4 TMEM100 TMEM175 TMX4 TNFRSF19 TPMT TRIB2 TRIM4 TRIM8 TRIM9 TSPAN13 UBAP2L UCK2 VPS26A WARS1 XBP1 XPR1 YPEL2 ZCCHC17 ZNF322 ZNF689 ZSWIM8
Column: 41598_2017_11366_MOESM3_ESM.xls-HT144_shBRN2_UP_AND_DOWN-ILMN_Gene
Caption: MITF and BRN2 transcriptional control were differentially expressed in individual cell lines (Supplementary Tables S1–**S2**)  Supplementary Table S2

Genes (326): ABAT ABHD8 ACOT7 ACYP1 ADGRL4 ADO ADSS1 AHNAK2 ALCAM ALDH3B1 ALKBH5 ANGPTL4 ANK3 ANKRD13A ANKRD28 AP3M2 APOD AQR ARAF ARHGAP15 ARHGEF3 ARHGEF6 ARID5B ARRDC4 ATAD2 ATP5MJ ATPAF1 BCL2L12 BEND7 BHLHE22 BIK BIRC3 BTBD2 BTF3 C19orf12 C3orf52 CCL2 CD34 CD59 CD68 CD83 CDC14B CDC25B CDC42EP2 CDC42EP5 CDH6 CDK6 CENPV CERT1 CHSY3 CKLF CNR1 CNST COASY COL3A1 COL8A1 COMT CREBBP CRYAB CRYL1 CSPG4 CTPS1 CTSC CTSD CTSO CXorf38 CYBRD1 DBNDD1 DCAKD DCP2 DCUN1D4 DEPDC1 DEPDC7 DGCR8 DIP2B DLX1 DLX5 DNAJB6 DNASE1L1 DPH3 DSEL E2F6 ECHDC2 EDEM2 EGR1 EHBP1L1 EIF3A EIF3F EML1 EPAS1 EPS8 ERCC6L EVA1A EZH2 F12 FAM117B FAM43A FCHSD2 FGFBP2 FGL2 FHDC1 FNDC3B FTH1 FUCA1 GAS7 GASK1B GGACT GIPC1 GIT2 GLE1 GMNN GNAS GPM6B GRB14 GRM1 GSTM1 GSTM2 GUK1 H2AC25 H2AJ H4C12 HCFC1R1 HDAC9 HES4 HMGCS1 HNRNPM HPCAL1 HSF2 HSPA2 ID3 IDNK IFRD1 IGF2BP2 IGF2BP3 IGFBP2 IGFBP3 IGFBP5 IGIP INAVA IRF2BPL ITGB5 JPH1 JUND KAT2B KDELR3 KLHL7 LAMP2 LAPTM4B LBH LBR LIAT1 LMBR1 LMNA LRMDA LY96 MAD2L1 MAFF MANBAL MATN2 MED27 MED28 MED8 MEF2C MEX3B MGMT MID1IP1 MIS12 MRPL53 MRPS5 MTURN MTUS1 MXD4 MYADM MZT1 NCAPG NCBP3 NDP NECTIN3 NFIC NIPAL3 NMRK1 NPRL3 NR2F2 NTS NUAK1 NUDT9 NUP107 NUTF2 OAT OLFML2A OTUD6B OXTR P2RX6 PABPC1 PARVA PCDHB16 PEBP1 PEPD PFKFB3 PFKP PGM2L1 PICK1 PIGV PIK3C2A PINK1 PLAGL2 PLK4 PLPP2 PLXNB1 PMAIP1 PMEPA1 PMP2 PNISR PNRC2 PODXL PROSER2 PRRX2 PSMD7 PTPN11 PUS7 RAB40B RABAC1 RACGAP1 RARRES1 RASL12 RBM43 RCAN1 REV1 RFC4 RFC5 RGL1 RGS17 RHOJ RHOQ RND3 RNF128 RPS15A RPS24 RTN4 RUSC1 S100B SAMD5 SCML1 SCRG1 SEC14L2 SENP5 SERPINB2 SF3B1 SH2B3 SH3YL1 SHISA2 SIDT2 SIPA1L2 SKAP2 SLC12A2 SLC25A42 SLC2A10 SLC35D4 SLC8B1 SMARCD3 SMARCE1 SMC4 SNRNP40 SNRPB2 SNTB1 SOX4 SPANXD SPARC SPDL1 SPRTN SPRY4 SRI SRP14 SRPX2 SSPN SSU72 SSUH2 ST13 ST6GAL1 ST6GALNAC6 STXBP6 SUMF2 SUSD5 SYTL2 SZRD1 TANGO2 TFAP2A TFPI TGFA TGFB1I1 TGM2 TIMP2 TM9SF4 TMEM106B TMEM150A TMEM182 TMEM187 TMEM191B TMEM45A TMLHE TRAPPC6A TRIM2 TRIM8 TSC22D2 TSPYL1 TTC3 TYW3 UBAP2L UBE2E2 UBR7 UFM1 UQCR10 USO1 VCAM1 VPS26A VPS41 VPS8 WDR4 WDR47 WIPI2 XPR1 YIPF5 YRDC ZHX3 ZNF200 ZNF614
Column: 41598_2017_11366_MOESM3_ESM.xls-MM455_shBRN2_UP_AND_DOWN-Symbol
Caption: MITF and BRN2 transcriptional control were differentially expressed in individual cell lines (Supplementary Tables S1–**S2**)  Supplementary Table S2

Genes (301): ABAT ABHD8 ACOT7 ACYP1 ADGRL4 ADO ADSS1 ALCAM ALDH3B1 ALKBH5 ANGPTL4 ANK3 ANKRD13A ANKRD28 AP3M2 APOD AQR ARAF ARHGAP15 ARHGEF3 ARHGEF6 ARID5B ARRDC4 ATAD2 ATPAF1 BCL2L12 BEND7 BHLHE22 BIK BIRC3 BTBD2 BTF3 CCL2 CD34 CD59 CD68 CD83 CDC14B CDC25B CDC42EP2 CDC42EP5 CDH6 CDK6 CENPV CERT1 CHSY3 CKLF CNR1 COASY COL3A1 COL8A1 COMT CREBBP CRYAB CRYL1 CSPG4 CTPS1 CTSC CTSD CTSO CYBRD1 DBNDD1 DCAKD DCP2 DCUN1D4 DEPDC1 DEPDC7 DGCR8 DIP2B DLX1 DLX5 DNAJB6 DNASE1L1 DPH3 DSEL E2F6 ECHDC2 EDEM2 EGR1 EHBP1L1 EIF3A EIF3F EML1 EPAS1 EPS8 ERCC6L EVA1A EZH2 F12 FAM117B FAM43A FCHSD2 FGFBP2 FGL2 FHDC1 FNDC3B FTH1 FUCA1 GAS7 GGACT GIPC1 GIT2 GLE1 GMNN GNAS GPM6B GRB14 GRM1 GSTM1 GSTM2 GUK1 H2AC25 H2AJ H4C12 HCFC1R1 HDAC9 HES4 HMGCS1 HNRNPM HPCAL1 HSF2 HSPA2 ID3 IFRD1 IGF2BP2 IGF2BP3 IGFBP2 IGFBP3 IGFBP5 ITGB5 JPH1 JUND KAT2B KDELR3 KLHL7 LAMP2 LAPTM4B LBH LBR LMBR1 LMNA LY96 MAD2L1 MAFF MANBAL MATN2 MED27 MED28 MED8 MEF2C MEX3B MGMT MID1IP1 MIS12 MRPL53 MRPS5 MTUS1 MXD4 MYADM NCAPG NDP NECTIN3 NFIC NIPAL3 NR2F2 NTS NUAK1 NUDT9 NUP107 NUTF2 OAT OLFML2A OTUD6B OXTR P2RX6 PABPC1 PARVA PCDHB16 PEBP1 PEPD PFKFB3 PFKP PGM2L1 PICK1 PIGV PIK3C2A PINK1 PLAGL2 PLK4 PLPP2 PLXNB1 PMAIP1 PMEPA1 PMP2 PNISR PNRC2 PODXL PRRX2 PSMD7 PTPN11 PUS7 RAB40B RABAC1 RACGAP1 RARRES1 RASL12 RBM43 RCAN1 REV1 RFC4 RFC5 RGL1 RGS17 RHOJ RHOQ RND3 RNF128 RPS15A RPS24 RTN4 RUSC1 S100B SAMD5 SCML1 SCRG1 SEC14L2 SENP5 SERPINB2 SF3B1 SH2B3 SH3YL1 SHISA2 SIDT2 SIPA1L2 SKAP2 SLC12A2 SLC25A42 SLC2A10 SLC8B1 SMARCD3 SMARCE1 SMC4 SNRNP40 SNRPB2 SNTB1 SOX4 SPANXD SPARC SPDL1 SPRY4 SRI SRP14 SRPX2 SSPN SSU72 ST13 ST6GAL1 ST6GALNAC6 STXBP6 SUMF2 SUSD5 SYTL2 TFAP2A TFPI TGFA TGFB1I1 TGM2 TIMP2 TM9SF4 TMEM106B TMEM150A TMEM182 TMEM191B TMEM45A TMLHE TRAPPC6A TRIM2 TRIM8 TSC22D2 TSPYL1 TTC3 TYW3 UBAP2L UBE2E2 UBR7 UFM1 UQCR10 USO1 VCAM1 VPS26A VPS41 VPS8 WDR4 WDR47 WIPI2 XPR1 YIPF5 YRDC ZHX3 ZNF200 ZNF614
Column: 41598_2017_11366_MOESM3_ESM.xls-MM455_shBRN2_UP_AND_DOWN-ILMN_Gene
Caption: MITF and BRN2 transcriptional control were differentially expressed in individual cell lines (Supplementary Tables S1–**S2**)  Supplementary Table S2

Genes (22): AMH ATN1 BECN1 FKBP4 HCAR1 HNRNPL HOXA7 HOXC8 HOXD10 ID1 ID3 IL5 IRF2 ITGB3 KCNK9 MYRF NCOA3 SP2 SUMO2 SUMO3 TNFSF13B VHL
Column: 41598_2017_11366_MOESM6_ESM.xls-A02_shBRN2_Upstream_Regs-Upstream_Regulator
Caption: the activation z-score to the changes found with MITF depletion (Fig. 2e; Supplementary Tables **S5**)  Supplementary Table S5

Genes (236): ACKR2 ACTB AHR AK1 AKT1 ALOX12 AP2A1 ARF6 ATP6AP2 BRCA1 BRD2 BTK CARD8 CBFB CBLB CBLC CCN2 CCN5 CD247 CD40LG CEBPA CEBPB CGAS CHUK CIP2A CNOT7 CTBP2 CTNNB1 DHX9 DIABLO DLX2 DMD DNMT3B DUSP1 EDN1 EGF EIF2AK2 EIF3A EIF4B ELF3 EMD ERBB2 ERBB3 ERBB4 ERN1 ESR1 ESRRG ETV6 F2 F3 FASTK FBN1 FCGR2B FGF10 FGF2 FGFR2 FOSL1 FOXM1 FZD9 GADD45B GAPDH GDF15 GIPC1 H4C16 H4C3 HGF HIF1A HLA-B HNRNPA1 HOXB5 HOXC9 HRAS HTT IER3 IFIH1 IFNA10 IFNA14 IFNA16 IFNA2 IFNA21 IFNA5 IFNA6 IFNA7 IFNA8 IFNAR1 IFNAR2 IFNB1 IFNG IFNL1 IFT57 IGBP1 IGF1 IKBKB IKBKG IL12RB1 IL17A IL1B IL1RN IL5 IRF1 IRF2 IRF3 IRF4 IRF5 IRF7 IRF8 IRF9 ISG15 ITGA5 ITGB3 JUND KAT2B KDM8 KITLG KRAS LDB1 LEPR LTB4R2 MAP2K1 MAP3K1 MAPK1 MAPKAP1 MAVS MED14 MEFV MET MLST8 MSC MSR1 MTF1 MTG1 MTM1 MTOR MYC MYOC NAA10 NANOG NEK7 NFKBIA NFYA NFYB NOS1 NOTCH1 NQO2 NR3C1 NR3C2 NREP OGA OLR1 ORMDL3 OXSR1 PAF1 PARK7 PARP9 PDK4 PGR PIK3R2 PIM2 PNPLA8 POLDIP3 POU5F1 PPP3CB PRKCD PRL PSAP PTBP1 PTK2 PTPN22 RACK1 RALA RELA RET RHOB RIGI RNASEH2B RNASEL RNF216 RPS6KB2 S100P SBDS SCX SDC2 SENP5 SENP6 SENP7 SERPINA3 SERPINE1 SLC9A1 SMAD7 SMARCA4 SOCS1 SP1 SP3 SPRY1 SPRY4 STAT1 STAT2 STAT3 STAT4 SUMO2 SUMO3 SUZ12 TERT TF TFAP2A TFAP2B TFAP2D TGFA TGFB1 TGFB1I1 TGFB3 TGM2 TIMP1 TLR3 TLR7 TLR9 TNF TNFRSF8 TNFSF10 TNK1 TP53 TP73 TREX1 TRIM63 TWIST1 UBA1 UBA7 UCP2 USP18 USP19 VHL WNT2 WNT7A ZAP70 ZBP1 ZNF652
Column: 41598_2017_11366_MOESM6_ESM.xls-MM649_shBRN2_Upstream_Regs-Upstream_Regulator
Caption: the activation z-score to the changes found with MITF depletion (Fig. 2e; Supplementary Tables **S5**)  Supplementary Table S5

Genes (896): ABCB4 ACKR2 ACKR3 ACOX1 ACP3 ACSL4 ACVR2B ACVRL1 ADCYAP1 ADGRL2 ADRA1B ADTRP AGER AGT AHR AKT1 AKT3 ALB ALDH1A2 ALDH3A1 ALOX5 ALPL ALS2 AMOT ANG ANGPT2 ANKH ANXA2 ANXA5 AP2A2 APC APOBEC1 APOE APP AR ARF6 ARHGAP21 ARHGDIB ARHGEF25 ARRB1 ARRB2 ARRDC3 ASAH1 ATF2 ATF3 ATF4 ATF6B ATF7IP ATG4B ATG7 ATN1 ATP7B AURKB BAG1 BAK1 BANP BAX BAZ1A BCAR1 BCL2 BCL6 BDNF BECN1 BIRC5 BLM BMP1 BMP2 BMP6 BMP7 BMPR1B BOP1 BRAF BRCA1 BRD2 BRD7 BRF1 BSCL2 BTK BUB3 C5 CACNB4 CACTIN CALCR CAMP CBR1 CBX3 CBX5 CCDC22 CCL5 CCN2 CCN5 CCNI CCR1 CCT5 CD14 CD24 CD28 CD38 CD40 CD40LG CD44 CD5L CDCA2 CDH1 CDH2 CDK2 CDK9 CDKN1A CDKN1B CDKN2A CDT1 CEBPA CEBPB CEBPD CELA2A CELF1 CGA CGAS CGGBP1 CHADL CHEK1 CHUK CIITA CINP CIP2A CNTF COMMD1 CR1L CREB1 CREBBP CREM CRK CSF2 CSF3 CTBP1 CTCF CTF1 CTH CTNNB1 CTNNBIP1 CTSB CTSK CUL4A CXCL2 CXCL8 CXXC1 CYP1B1 CYP3A4 CYP51A1 DACH1 DCAF1 DCN DDIT3 DDX1 DDX17 DDX3X DDX5 DES DESI2 DHX8 DIABLO DICER1 DKK1 DKK2 DMRT3 DNAJB4 DNAJB6 DNASE1L3 DNASE2 DOCK1 DOCK8 DYRK1A DYSF EBF4 EBI3 ECT2 EDEM1 EDN2 EEF1A1 EGF EGFR EGR1 EHF EHMT2 EID2 EIF2AK2 EIF2AK3 EIF3A EIF4B EIF4E EIF4G2 ELAC2 ELF4 ELK1 ELL ELOA ENPP1 EP300 EP400 EPAS1 EPO ERBB2 ERBB3 ERBB4 ERC1 EREG ERG ERN1 ERVW-1 ESR1 ESR2 ESRP1 EXOC3L1 EZH2 F2 F2R F2RL1 F7 FADD FAM3B FAS FASN FBXO32 FBXO44 FCER1G FCGR2A FDPS FGF1 FGF19 FGF2 FGF4 FGF8 FGFR1 FGFR2 FGFR3 FH FHIT FKBP1A FKBPL FLOT1 FN1 FOSL1 FOXA1 FOXA2 FOXD3 FOXG1 FOXM1 FOXO1 FOXO3 FOXO4 FRMD6 FSHB FSHR FSTL3 FXYD1 FZD9 GADD45G GALR2 GAPDH GAS6 GATA2 GDF11 GDF15 GDF2 GGN GGT7 GH1 GHR GJA1 GLI2 GLIS2 GNA15 GNL3L GNLY GNRH1 GPC1 GPI GPR68 GRHL2 GRPR GSK3B GSX2 GUSB H2AZ1 HACE1 HAS3 HBP1 HCAR2 HDAC1 HDAC2 HDAC3 HDAC4 HELT HERC5 HES6 HGF HIC1 HIF1A HLA-DQB1 HMGA1 HMGA2 HMGB1 HNF1B HNF4A HNRNPA2B1 HNRNPAB HNRNPD HNRNPK HOXA10 HOXB13 HOXC8 HOXD10 HPGD HRAS HRG HTATIP2 HTT ICMT IFI16 IFIH1 IFNA10 IFNA14 IFNA16 IFNA2 IFNA21 IFNA4 IFNA5 IFNA6 IFNA7 IFNA8 IFNAR1 IFNB1 IFNE IFNG IFNL1 IFNLR1 IGBP1 IGF1 IGF1R IGF2 IGFBP3 IGFBP7 IKBKB IKBKE IKBKG IL10 IL11 IL12B IL13 IL15 IL17A IL17B IL1A IL1B IL1RN IL2 IL21 IL24 IL27 IL3 IL4 IL5 IL6 IL6R ING1 ING2 ING3 ING5 INHA INHBA INHBB INS INSIG1 INSR IRAK1 IRF1 IRF2 IRF3 IRF4 IRF5 IRF6 IRF7 IRF8 IRF9 ITGA1 ITGA5 ITGB1 ITGB3 ITGB4 ITGB8 JADE1 JAG1 JAK1 JAK2 JMY JUN JUNB JUND KAT2B KDM2B KDM4A KDM4D KDM5B KDM6B KDR KHDRBS2 KIT KITLG KLF13 KLF16 KLF2 KLF4 KLF7 KLK4 KRAS KRT17 LAMP2 LAMTOR5 LASP1 LCOR LEF1 LEP LETMD1 LGALS3 LGALS8 LIF LIN28A LIN9 LMNB1 LMX1A LPAR5 LRP1 LTF MACROH2A1 MAGEA4 MAP2K1 MAP2K3 MAP2K4 MAP2K5 MAP2K6 MAP2K7 MAP3K1 MAP3K14 MAP3K7 MAP3K8 MAPK1 MAPK14 MAPK3 MAPK8 MAPK9 MARK2 MAVS MAX MBD2 MC1R MCRS1 MDM2 MECP2 MED24 MED4 MED6 MEIS1 MET MIA MID2 MITF MKNK1 MKNK2 MLF1 MLST8 MMP14 MMP3 MOV10L1 MPZ MSR1 MST1 MTA2 MTCH2 MTPN MUC2 MUC4 MYB MYC MYD88 MYOC MYOD1 MYOZ2 N4BP2L2 NAMPT NASP NCOA2 NCOA3 NCOR1 NCOR2 NCR2 NEK7 NELFA NELFB NFATC2 NFE2L2 NFIC NFIL3 NFKB1 NFKB2 NFKBIA NFYA NGF NGFR NHERF1 NHLH2 NKX2-3 NMNAT1 NOC2L NOD2 NOS2 NOTCH1 NOTCH3 NOX5 NPC1 NPC2 NPHS1 NPPB NPSR1 NQO1 NR1H3 NR3C1 NR3C2 NRAS NRG1 NRP2 NSA2 NSD2 NTF4 NTRK1 NUAK1 NUCB2 NUCLEOLIN NUMB NUMBL NUP98 NUPR1 OGA OLIG1 OSM OTX2 OXT PADI2 PADI4 PAF1 PAPOLA PAPPA PARP1 PARP9 PAX3 PBK PBX1 PCBP4 PCLAF PDGFB PDLIM2 PDPK1 PEBP4 PEX2 PGR PHF2 PHLPP1 PIAS1 PIGA PIK3CA PIM1 PIN1 PITPNA PKNOX1 PLA2G2F PLAAT4 PLAU PLAUR PLB1 PLCE1 PLCG2 PLCL2 PLK2 PLK3 PLK4 PMEPA1 PML PNPT1 POLDIP3 POR POU2F1 POU2F2 POU4F2 POU5F1 PPARA PPARG PPARGC1A PPM1B PPM1L PPP1R15A PPP3CA PPP5C PRAME PRC1 PRDM1 PREX1 PRKAG3 PRKAR1A PRKAR2A PRKCA PRKCD PRKCE PRKCH PRKD1 PRKDC PRL PRLR PROM1 PRPF4 PSEN1 PSEN2 PSMD10 PTEN PTGES PTGES2 PTGS2 PTH PTK2 PTPMT1 PTPN11 PTPRJ PURB PYCARD PYHIN1 RAC1 RACK1 RAD21 RAD9A RAF1 RALA RAP1A RAPGEF4 RARB RARRES2 RASSF1 RBL1 RBM14 RBM39 RC3H1 RCAN1 RCE1 RECK RELA RELB RETN RFFL RFX5 RGS2 RHO RHOA RHOB RICTOR RIGI RNASEH2B RNASEL RND2 RND3 RNF126 RNF144B RNF187 RNF216 RNF34 RPL22 RPS6KB1 RPSA RRM2B RRP1B RSPO3 RSU1 RUNX1 RUNX2 S100A11 SALL2 SAMSN1 SASH1 SAT1 SATB1 SCARB1 SCX SEMA5A SERPINB5 SFRP2 SFTPA1 SFTPA2 SH3GLB2 SHC1 SHOX2 SIGLEC7 SIGLEC9 SIM2 SKI SKP2 SLC13A1 SLC20A2 SLC29A1 SLC3A2 SLPI SMAD3 SMAD4 SMAD7 SMARCA1 SMARCA4 SMARCB1 SMARCD3 SMC3 SMTNL1 SNAI1 SNAPC5 SND1 SOAT1 SOCS1 SOCS3 SOCS6 SOX10 SOX9 SP1 SP3 SPARC SPDEF SPHK1 SPHK2 SPI1 SPP1 SPRY1 SPRY2 SQSTM1 SRC SRCAP SREBF1 SREBF2 SRF SRPK1 STAR STAT1 STAT2 STAT3 STAT4 STAT5A STAT5B STAT6 STING1 STK11 SUB1 SUPT16H SYF2 SYNM TAB1 TACC3 TAF4B TAF6 TANK TBK1 TBX18 TBX20 TBX4 TBXT TCF3 TCF4 TCF7 TCF7L2 TCP1 TDO2 TERT TF TFAP2A TFAP2C TFCP2 TFF1 TFRC TGFA TGFB1 TGFB2 TGFB3 TGM2 THEM4 TIAM1 TICAM1 TIMP1 TIRAP TLL1 TLR2 TLR3 TLR4 TLR6 TLR7 TLR9 TMBIM6 TMEM8B TNC TNF TNFRSF1A TNFRSF8 TNFSF10 TNFSF11 TOB1 TONSL TOP3A TOPBP1 TOPORS TP53 TP53INP1 TP63 TP73 TPPP2 TPPP3 TRAF2 TRAF3 TRAF3IP2 TRAF6 TREM1 TREX1 TRIM13 TRIM24 TRIM25 TRIM28 TRIM32 TRIM36 TRIM37 TRIM5 TRIM50 TRIM58 TRIM63 TRIM66 TRIM67 TRIM8 TRIM9 TSPYL2 TTC5 TTR TWIST1 TWIST2 TXN2 U2AF2 UBA7 UBE2D1 UBE2E1 UBE2I UBE3A UCHL1 UIMC1 UPF1 UPF2 USE1 USF1 USP11 USP18 USP19 USP22 VANGL2 VAV2 VDR VEGFA VGLL3 VHL VRK2 VTN WDR13 WDR82 WFS1 WNT1 WNT16 WNT3 WNT3A WNT5A WRN WT1 WWTR1 XIAP YAP1 YBX1 YEATS4 ZBTB16 ZBTB33 ZBTB49 ZBTB5 ZBTB7A ZBTB7C ZBTB8A ZC3H14 ZDHHC7 ZFP36 ZFYVE16 ZMPSTE24 ZNF217 ZNF346 ZNF350 ZNF451
Column: 41598_2017_11366_MOESM6_ESM.xls-HT144_shBRN2_Upstream_Regs-Upstream_Regulator
Caption: the activation z-score to the changes found with MITF depletion (Fig. 2e; Supplementary Tables **S5**)  Supplementary Table S5

Genes (292): ACKR1 ACO1 ACVR1 ADRB1 ADRB3 ADTRP AGT AGXT AKT1 ANGPT1 ANGPT2 APEX1 APP AQP1 AR ARHGDIG ASCL2 ATF1 ATN1 ATP7B ATXN2 AVP BAZ1A BDNF BIRC2 BIRC3 BMP1 BMP2 BMP4 BMP7 BRAF C5 CAT CAV1 CCDC22 CCK CCL5 CCN2 CCNC CCND1 CCNK CD24 CD40LG CDCA4 CDKN1A CDKN2A CHADL CHRM2 CHRM4 CNR2 COL18A1 COL1A1 COMMD1 CRADD CREBBP CSF2 CSF3 CTNNB1 CYP1A1 CYP1A2 CYP1B1 DAB2IP DACH1 DCAF1 DDR1 DICER1 DRD2 DTNB DTX1 DUSP5 E2F1 EDF1 EDNRA EGF EGFL7 EGFR EIF4G1 ELAVL1 EP300 EPAS1 EPHX2 ERBB2 ERBB3 ERBB4 ERG ESR1 ESR2 EZH2 F10 F2 F2R F2RL1 F3 F7 FADD FANCC FAS FASLG FBXO25 FGF1 FGF2 FGF8 FN1 FOS FOSL1 FOXD3 FXYD5 GAST GATA2 GH1 GLB1 GPR4 GPRASP1 HCAR2 HDAC1 HDAC4 HEY1 HGF HIF1A HMGA1 HMOX1 HNF1B HNRNPH1 HOXA10 HOXD10 HOXD3 HRG IFIH1 IFNB1 IGF1 IGF2 IKBKB IL10RA IL17A IL1A IL1B IL1RN IL2 IL3 IL31 IL5 IL6 INS JUN JUND KCNK2 KISS1 KITLG KLF2 KRAS LDLR LEP LEPR LGALS3 LMNA LMNB1 LPA LTBR LYL1 MACROH2A1 MAF MAML1 MAP3K1 MAPK14 MAPK8 MAPK9 MB MECP2 MEOX2 MKNK1 MLX MLXIP MMP3 MPZ MRGPRX1 MTOR MTPN MYB MYBL1 MYBL2 MYC MYCN MYOD1 MYOZ2 NANOG NFE2L2 NFKBIA NFKBIE NFYA NKX2-3 NOX4 NR0B2 NRL NUBP1 NUPR1 OGA OLIG1 OLR1 OPHN1 OSM OXT P2RY6 PBK PDLIM2 PDX1 PGF PGR PIGA PKNOX1 PLCG1 POU4F2 PPP3CA PRKAG3 PRKAR2B PRKCA PRL PRNP PTEN PTGER4 PTGS2 PTK2 PTPRG RAB1B RABL6 RAF1 RARA RARB RASSF1 RB1 RBBP5 RCE1 RET RHOA RPS6KA2 RUNX1 SAC3D1 SAT1 SCARB1 SDCBP SEMA7A SERPINA4 SGCA SH3GL1 SMAD3 SMAD7 SMARCA4 SMARCB1 SMARCC2 SNAI1 SOD1 SOX4 SP1 SPARC STAT5A SUMO2 SUMO3 SUZ12 TAMALIN TCF3 TET2 TF TGFB1 TGFB2 TGFB3 TLL1 TNF TNFRSF1A TNFSF15 TP53 TP63 TP73 TRDN TREM1 TRPC3 TWIST1 TYROBP UPF1 VAV3 VCAN VEGFA VHL WNT3A WNT5A WNT7A WT1 WWOX YBX1 YY1 ZBTB17 ZMPSTE24 ZNF217 ZNF410
Column: 41598_2017_11366_MOESM6_ESM.xls-MM455_shBRN2_Upstream_Regs-Upstream_Regulator
Caption: the activation z-score to the changes found with MITF depletion (Fig. 2e; Supplementary Tables **S5**)  Supplementary Table S5

Paper: PMC5589904 (part 4 of 4)
